Paper: PMC12567769
Gene lists read by software from the paper's tables and supplementary files (Rummagene). Names were converted to human gene symbols, whatever the organism studied; row order is not kept.

Column: viruses-17-01300.nxml-Table_2-Increased_Abundance
Genes (10): FUS, DTNB, COMT, SLC20A1, KLHL13, RPL4, RPL7, RPS6, RPL15, RPLP0

Column: viruses-17-01300.nxml-Table_2-Unnamed_2
Genes (9): KRT19, IFT81, SLITRK6, KRT6B, CALML5, PDGFA, TRAF2, RSPO3, DKK1

Column: viruses-17-01300.nxml-Table_7-Gene_ID
Genes (25): MYO1C, IGFBP3, ATP2B1, STOM, ITGB1, PLEKHA7, SLC3A2, CD81, TIMP3, SMOC1, PKP1, SLC12A2, KRT77, JUP, MYO1B, ABCA1, APOA1, ANXA2, CTNND1, ITGA3, HP, GNB2, PLG, APMAP, DSP
